Source: Rummagene, which extracts columns of genes from supplementary tables. Genes are given as human symbols even where the study used another organism, and not in the table's order.

Genes (19): CYP1B1, ALDH1A3, VIM, PIR, CYP4Z1, ISYNA1, SLC7A5, CYP1A1, OCA2, HCK, STATH, SLC7A11, UGT1A3, MSMB, PXDN, TNNT3, ARTN, GPX2, SERPINE2
Column: JAT-40-1248-s002.xlsx-3R4F_1_day_DEG-Unnamed_0
Caption: alter the gene expressions throughout the experimental period. All DEGs are summarized in Table **S1**  Table S1 Differentially expressed genes in each exposure group at each sampling day. The table shows the gene symbol, Entrez gene name, P‐value,and log2 fold change value for each differentially expressed gene (P <.05, log2FC ≥2.0) in alphabetical order  Click here for additional data file

Genes (738): MMP28, S100A8, TTK, CEACAM7, FBLN1, SUSD4, LRRC8C, ECPAS, CLDN10, EBP, G0S2, PHLDA1, GINS2, CDC6, HSD11B2, LAD1, TAF13, A2ML1, OVOL1, GDF15, TRMT9B, TGFB1I1, ITGA6, KIF20A, RAB6B, LFNG, KRT13, EMP3, ACOT7, CYP4X1, CLMP, CD109, PPP2R2C, FHL2, DSC2, LARP4, CYP4Z1, P3H2, ANGPT1, SLC7A5, LYPD3, CNGA1, ABCA1, PAQR5, CCNYL1, SOBP, MYRIP, ZNF185, SEC14L2, LY96, CDCA5, H4C6, ITCH, KRT6B, COL17A1, CEACAM5, CFL1, CEP55, CEMIP, NDC80, KLF4, EREG, MELK, MAL, TP63, GOLIM4, LIPG, KIF1B, FOXE1, AKAP12, MAGT1, PI3, SHISA2, CEACAM1, PKP1, PDP1, CAPG, CTSV, ANOS1, IFITM1, SLC7A11, TPM4, AREG, ALOX15B, LHFPL6, PDLIM2, PTK6, SLC27A4, GCOM1, PNLIPRP3, BUB1, EIF4EBP1, ZNF510, F3, FAR1, INHBA, RAD51, SPNS2, S100A7, ITGB8, NAMPT, BOK, VSNL1, CYP51A1, KLK13, MPPED2, CHAC2, KLHL29, KRT14, ADAMTS1, STON2, ADGRF1, MACC1, TUBB, RDH10, DSG3, FGFBP1, SOX15, TIMP3, MANEA, LOXL2, ADK, GPT2, PDK1, CYP1B1, GRAMD2A, PPARD, MB, PTAFR, EPHA1, MRGPRX3, RDH12, S100A12, GJA1, PLA2G10, ZWINT, FST, S100A10, ABI3BP, FYB2, CREBRF, DEPTOR, ADCY2, FUT3, MAP2, KLF7, RRM2, SIPA1L2, KLK7, TRIM6, KIF23, SOCS2, CHP2, S100A2, ITPRIP, HDIP1, EMP1, ANXA9, FEZ1, GJB2, IER3, ANKRD36, PEA15, CDC20B, RAB27B, SLC39A14, MAB21L3, TMEM40, TMPRSS11B, PPARGC1A, KRT23, SLURP1, TM4SF1, SPC25, PTGER4, LAMB1, MBOAT2, MLKL, RPL27A, PDE4A, GINS1, FRMD6, DEFB1, PALM2AKAP2, CTPS1, RACGAP1, KCNS3, LYNX1, KRT4, RAB32, TGFA, CYP4F11, ABTB3, BNIPL, COL12A1, SYNJ2, PRKCD, STATH, RPS15A, ZYX, KRT24, ELOVL4, TANC2, CYFIP2, CBLC, HCAR3, CRYBG2, SDC1, HOPX, SPCS3, CCNE2, CCND2, C4orf46, IQSEC1, METTL8, KCNMA1, CYP2C18, PCYT1A, CDKN3, NFATC2, HOMER3, SH2D1B, CENPW, PRKAR2B, RBM3, FLRT2, RFLNB, SPHK1, CA2, PLEK2, COL4A6, LPAR5, CHEK1, EHD3, KLK10, ADM, AOC1, S100A14, ARTN, CD38, DLGAP5, DUSP5, FAM111B, ASNS, RFC5, FOSL1, DEPDC1, ANO10, TMEM79, LY6D, JUP, SLC6A14, TMCO6, DUSP6, BNC1, PSAT1, FBXO9, DAPK1, G6PD, ESPL1, NCAPG, NRIP1, CKAP4, EDN1, CPT1A, MCM10, NUF2, HBEGF, RBP1, CCN1, GPR68, STXBP6, NIPAL1, SPOCK1, PIEZO1, MAN1C1, PKP3, FKBP5, OAS1, ME1, CCNA2, CLCA2, GRK5, NABP1, FMO2, KIF2C, KRTDAP, ZNF512, UPP1, MKI67, FLRT3, HYCC1, SPRR1A, FHL1, CDK6, TNS3, ARL4C, SOCS3, XDH, SLC16A1, THBD, SAMD9, COXFA4L3, MREG, FOLR1, PPFIBP1, LGALSL, PHLDA2, TMEM117, IL33R, KLK8, NSG1, NUSAP1, PROCR, BCL10, CLIC3, RPTN, TIAM1, DESI1, CRNN, SERPINB13, ELL2, SPRR1B, PDS5A, P2RY1, BTG4, CAVIN1, REPS2, GTSE1, SCML1, TGFB1, CSRP2, HES2, DSCC1, MAPKAPK3, CALD1, ZNF750, EIF1AX, CENPN, CDH6, SNAI2, PTHLH, ABLIM3, GPX3, EFHD1, GBP2, LDHA, NT5E, SIKE1, RAP2B, POU2AF1, IKBIP, GCNT3, ZDHHC21, FIBIN, ZNF367, PLP2, ETHE1, SLC3A2, TAGLN, ADGRF4, PITPNC1, FXYD5, KLK12, C4orf36, MXD1, CAV1, B3GALNT1, DUSP7, GPR15LG, MCM6, TPRG1, ANLN, MYB, SPINK5, SGPP1, SERPINB2, SRPX2, PRSS2, LBH, HPSE, CAPNS2, PRSS3, PTGFR, ACER3, MSMB, ANKRD22, GMFB, KNL1, ARMCX1, LRRC8A, DST, TNC, EHD1, DSC3, ISL1, MTHFD2, COL8A1, SFN, CRYAB, IGFBP6, GALNT7, PRSS27, CSNK1A1, IVL, RALA, FERMT1, GLIPR1, RAB38, VSIG10L, HMGA1, RAC2, C14orf132, MLLT11, PRC1, TMPRSS11E, SOX7, ITGB6, FOXN3, SACK1A, ANO1, GSDMC, MAFF, SLC4A8, FAM89A, C6orf62, IL1A, TNNT3, ATP11B, IL36G, C16orf54, CDA, FTO, TIMP1, PLA2G12A, ANKH, TNFRSF12A, KIF26B, SLC16A14, SAMD4A, LOXL4, LAMC2, LRP12, CCNG2, LYZ, KIF1C, IL1RN, TFPI2, SLC1A1, CRACR2B, FAM110C, ADH1C, TSLP, LMCD1, SH3BGRL3, CKS2, TCEA3, TMPRSS11D, AURKA, KCTD15, BCL6, FLNA, TFCP2L1, BCL2A1, ADCY7, PRPF40A, TENT5C, QPCT, SPON2, SPRR3, CD44, CEACAM6, MYL9, ANKRD29, SDR9C7, CPM, SESN3, CA12, FN1, GRHL3, PARD6G, CDH13, OIP5, PCK2, CCNB2, SBSN, TMCC3, ACP3, PRR11, HMGCS1, CXCL14, AIF1L, BLNK, SCD, ARRB1, BCAT1, GJB3, KRT5, ATP13A2, TIMP2, NMU, CENPE, SERPINE2, UPK3B, IRAK2, EZH2, PTP4A1, AKR1B10, MALL, PLAU, ULBP2, SERPINB7, PIM1, PDPN, SREK1IP1, NDRG1, LGALS1, VAPA, FHOD3, WNT5B, GDPD3, SERTAD4, CNFN, PHF19, HPGD, BCAP29, IL17D, SLC35F2, FAM3D, TREM2, RAD51AP1, DKK1, AURKB, CLDN8, RAB10, INF2, TACC3, HMMR, ANXA3, LMO4, GJB6, TMTC3, SELENBP1, PBK, POLE2, CENPU, PSG3, GGH, AMOTL1, TGM1, E2F3, SELENOI, KRT78, SHCBP1, CAV2, ALDH1A3, TPX2, COTL1, CRABP2, DTL, PHLDB2, MYO1C, APOBEC3B, RLIG1, CALB1, UPK1B, MARVELD1, CMTM3, SERPINF1, HSD17B1, SACS, MAD2L1, TOP2A, DEPDC1B, PPP1R18, MTHFD1L, CELF2, ADIRF, GPNMB, MMP1, HK2, NIPAL4, EGFL6, TUBB6, RAP1GDS1, GBP6, FBLIM1, COL1A1, CSTA, FSCN1, BMAL2, TK1, THBS1, RHOD, DLL1, CAPN14, RAB3IP, UHRF1, SCEL, CDCA8, DRAP1, CPA4, CYP2F1, ABRACL, PARM1, FRMD4B, HEY1, TGM5, SPRR2B, UTP25, ATOH8, ASPM, KRT17, SFRP2, PGM2, MMP13, TSC22D3, SPRED1, GLTP, CALML5, CDK5R1, CYSRT1, CAMK2N1, SPINK7, CEP15, KPNA2, CDCA3, GRAMD1A, GHR, B3GALT5, HAS3, LAMB3, MMP9, TENM2, CYP1A1, MXRA5, GAS1, TYMS, FANCI, TLE1, SACK1D, MYO5A, PRDM1, MGLL, MAP4K4, IL18, CNTN1, COQ8A, MAP4, KCNK6, LAMA3, CXCL8, CERS3, CRCT1, MYC, BIRC5, ORC6, COL7A1, GXYLT2, GALNT5, P2RY2, FABP5, ITGB1, KCNK5, ATP10D, CHI3L1, S100A16, IL1B, METRNL, SEC14L3, TUBA4A, ELOVL6, RGS2, RGS20, CLIC4, EPHX3, CLMB, TSPAN5, TRIB3, MICAL2, CCNB1, WFDC5, FAM241A, ECM1, SERPINB5, NUAK1, CSTB, ODC1, GLS, UBE2C, ERO1A, PPP1R14B, CLCA4, KRT6A, ZBED2, GJA3, MGAM, CDCA2, ZNF703, PANX1, AP2B1, CARD10, ISYNA1, MSN, IL5RA, ANXA10, S100A9, ZBTB16, ETS1, CDCA7, THSD1, TNS1, BUB1B, KRT16, CLEC7A, GPAT3, TMEM37, ULBP3, TF, SEC14L5, HSPB8, TNFRSF10A, NETO2, HACD1, S1PR3, CYP2E1, ATL2, JAG1, CCND1, CENPA, RHCG, CYP2B6, THAP2, SERPINE1, KLC3, TCP11L1, PCLAF, PRKACB
Column: JAT-40-1248-s002.xlsx-3R4F_20_days_DEG-Unnamed_0

Genes (1374): BAALC, LFNG, TIMP2, CRYAB, ADGRL2, PGM2, ESRP2, IQGAP2, TNRC6C, ZNRF3, EFNB3, PKIB, FAM76A, ULBP3, FRMD8, DRC1, KLK6, ITGA6, S100A14, H2BC9, BAX, CCDC9B, CTTN, UPP1, ZNF608, CEACAM7, SCEL, ECPAS, SNX2, SERPINB4, ACKR3, RP1, MRGPRX3, SCN4B, CHP1, RHOG, GMFB, ADGRE2, UGT8, COL17A1, ITPRIP, CAPG, ZDHHC3, SERPINI2, TTPAL, PSTPIP2, PTPRJ, SAR1A, GSTA3, DUSP5, MAOB, TMEM45A, PCDH20, MIMS1, MXRA5, ARHGAP24, TMEM184A, ACOT7, ZNF703, PCM1, MAPKAPK3, DPH1, MPDZ, FGD6, KIF3C, ZDHHC21, IVL, RADX, ATOSB, CA12, DRC3, HPGD, SELENBP1, CCDC85C, JPT1, EREG, UBA6, PLEKHG1, PHLDA1, SLC4A4, ASCL1, INPP4B, PADI1, TEKT3, GAS1, LHX6, METTL8, SPTLC2, PIP5K1A, ARMC2, EZH2, PALM2AKAP2, SLC67A2, S100A9, SLC1A5, STK39, TGFB1, ALDH3B1, EPDR1, P2RY2, CBLC, SPRR1B, PPP1R14B, AKIRIN2, PPP2R5B, CHEK1, PDLIM5, GALNT1, CFAP52, SPCS3, SCARA3, FLVCR1, ITGB1, KYNU, DNAAF6, CCNYL1, NABP1, LRRC46, PLEKHB1, SLC27A2, SLK, PSG3, GM2A, TMEM121, CAMK2N1, SPRY1, CSNK1E, TUT7, TSPAN5, ACER2, VSIG10L, ANKRD9, CIT, SAMD9, DUSP6, ZNF487, FRMD6, MAP4K4, ARRB1, ABCG1, PTPRS, EFCAB11, DNAH3, CFAP263, PDE9A, C22orf23, MSI2, SLC7A5, KLHL29, IFITM1, HOMER3, KLF4, DSG2, KCTD12, AIF1L, ARHGAP6, RLIG1, WNT10A, CRIPT, CFAP69, ATOH8, NSG1, TNFRSF11A, REC8, TMBIM1, SLC16A9, DEFB1, SELENOI, NECTIN4, PHGDH, CREB3L2, PITPNC1, PTGFR, B3GNT3, RNF149, DCUN1D3, SLC38A10, NFIB, RIMS1, OGA, ODF2, LDB1, AREG, RHCG, EPHX3, UPK3B, ABI3BP, PTGS2, GRAMD2B, PRDM1, TNS1, EDN1, MPRIP, MACC1, MSLN, PDS5B, ARL8B, ATP10D, EFNA5, CMTM3, CLDN10, SLC48A1, H3C10, WFDC2, LMO7, NIPAL1, GLMN, DSCAML1, ZBTB16, PSPH, CDC50A, PNLIPRP3, ALOX15, HOPX, CAPN14, GJB2, CRNN, OPN3, ITPRID2, MYD88, SLC4A8, CYP2B6, TFEB, CADPS2, CEP97, HAS3, ODAD4, KRT6A, LAMC2, SLC41A2, AFAP1L2, CERS3, KCNJ2, CD38, LAPTM4B, IL20RA, PRKAR2B, EPHA1, NR4A2, GPR87, LY6H, EHD3, GLTP, ZNF503, DEPTOR, EEF1A1, SCGB1A1, SRD5A3, YKT6, TTC21A, L3MBTL3, CYP2F1, SPON2, TFF3, SCYL2, ABCA12, LDLRAD3, MYO5A, PDE4DIP, DPY30, LCA5, BTRC, KRT16, CDK5R1, LDLRAD4, NFATC2, RARB, TMPRSS11B, ANKH, MXD1, TOX3, MARVELD3, MED8, ULBP2, SH3BGRL, CPEB4, TJP1, CLK4, TINCR, IFT74, TCF4, EEF1AKMT2, KLK5, RPS6KA6, ACOX1, DUSP4, SLC16A1, CFAP73, RAB15, DPYD, TNNT3, IGF2BP3, BTG4, TSPAN14, CDA, RNF141, SPINK5, GPNMB, GBP2, FBRSL1, AGO2, PHLDA3, FBXL13, SLC6A14, GHR, DCLK1, ITSN2, TBC1D7, MLF1, PSMC2, SPAG17, AOC1, INSIG1, CDKL1, RAB8B, PLPP6, CRCT1, USP51, CRISP2, GDF15, RIMKLB, SECTM1, GPX3, KIF21A, TCEA3, NTN4, NDEL1, LDHA, ATP10B, ELL2, GALNT5, AP2B1, SPRR3, PGPEP1, FBLN1, KRT6B, NKX1-2, ACSS1, MAN2A1, LDAF1, SEC14L3, NUP58, CLMB, TNFRSF12A, C21orf58, VSIG10, FAM216B, CYSRT1, PLS3, TNFAIP1, QSOX1, WDR35, SYTL4, FABP5, CLCA2, HEBP2, SLC22A16, DKK1, LPAR3, CAP2, LOX, KLK7, TMEM167A, PNP, CFAP43, SOBP, SAMD4A, CAPN9, EPS8L2, DST, TMEM265, REXO2, PSD4, ADAM9, SDC1, DMD, ZCWPW1, DUSP7, C2orf68, EFNB2, H4C6, COL8A1, TYMS, IFI27, IFNGR2, HK2, B3GNT5, ABHD5, METRNL, PRSS27, RASSF2, CACNA1D, CENPV, MAPK10, FIBIN, GIPC1, IGFBP3, BEX3, WSB1, CMBL, FHAD1, IVNS1ABP, PKP1, PEA15, PLEKHH1, RGS5, MINDY1, PTBP3, SOX5, KCNK5, TXNDC17, KLHL41, SQOR, SERPINB8, FBLIM1, APOBEC4, TTC12, MDH1B, HDIP1, DNAH10, ST8SIA4, GALNT14, HES2, TMEM37, SCD, STRADB, EIF4E2, FOXP2, ADGRF4, POLI, CRYBG2, ELOVL7, TMEM150C, OGFOD1, CDC42EP4, HNRNPDL, GIPC2, FBXO3, RHOD, RESF1, USP15, CA2, SEC14L2, VWA3B, SHANK2, CLYBL, H2AC11, OSTF1, MALL, PARM1, NIPSNAP2, ANKRD36B, ACAA1, KLK12, CAPN5, TLE1, ANGPTL4, CHST9, GNG12, RAMP1, TCEAL9, CALD1, TSPAN8, PAK1, P3H2, PPP2R2C, SORT1, SNCAIP, ANO10, EPAS1, SPATS1, MELK, CDKN2B, TRIM6, CYFIP2, NUAK1, AZGP1, MS4A8, S100A8, ADCY2, EPHX2, TMEM41A, PLAU, CYP2E1, CYP4B1, DNAH9, ENAH, CYP2J2, IFT57, LGALSL, VGLL1, RNF19A, CAMK2G, TOM1L2, HRH1, NDUFAF4, STXBP6, EYA4, CD302, DNAJB6, LAMA3, IER2, SRPX2, SLC1A1, WNT4, ZC2HC1A, PDE8B, EVPL, ODAD2, SACK1A, GNG4, BLACAT1, MAF, MYCT1, MICAL3, TACC1, TANC2, S100A16, ABCA1, THNSL1, RIT1, DYDC2, ANTXR2, IGFBP5, ID2, CRACR2A, CCND1, DOP1B, HSD11B2, ATMIN, NDRG1, MROH1, MYO5B, PPP1R16B, CEACAM5, ACP5, TTC22, NETO2, PTPN12, HBEGF, JPH1, KRT80, FERMT2, DNALI1, DUOX2, ZNF84, ALOX15B, LZTFL1, BLNK, INHBA, NT5E, RACGAP1, SERPINE1, IGSF10, C9orf43, B3GALT5, CENPN, TMEM232, MYO1C, SULT1E1, CKS2, SRI, CAP1, PLEKHS1, HSPH1, RGS10, GRHL1, ZNF185, PSIP1, SLC40A1, ISYNA1, IRAK2, CORO1C, CRABP2, KRT5, CCNE1, FABP6, CD44, SERPINB2, RHOF, ADK, JUP, SOX4, PGAP1, LYPLA1, KCNJ16, OCLN, COX7B, SEC14L5, ERICH5, VLDLR, MESP1, GRP, NBEAL2, ATF7IP2, GRK5, MICAL2, BBOX1, DNAJB13, TAOK3, SH3BGRL3, MMP13, RASSF5, PELI2, FUT6, DMAC2L, TPM4, PRKCE, DSC3, SLC7A11, SLC23A1, RBMS3, S100A12, FAM3D, NR2F2, CHN2, TLR5, S100A2, RGS20, KRT17, BCAT1, FLACC1, RAB11FIP1, VAPA, STARD9, RIPOR2, REEP4, GNA15, PLSCR3, GRHL3, COL1A1, CLDN23, FYB2, INA, FCHO2, PPP4R4, TLR2, PDE4A, ITGB8, AK8, EIF3M, SCD5, ZNF750, SIAH3, PI4K2A, ETHE1, FBXO9, PPARD, SLC46A3, IL1A, CFAP418, RPP25, DCTN5, GRK3, CDKN1C, NFKBIZ, RAB10, ALDH2, LCN2, SNAI2, DPH3, NFYA, TRMT9B, PDS5A, GSTA1, CTTNBP2NL, PTHLH, ISL1, TRIM16, PRSS3, MAP3K9, DNAH5, ADCY7, JAG2, RAP1GDS1, DHRS9, LTF, SELENOP, SFN, FTO, TNFSF9, LACTB, TTC16, FSD1L, ACAT1, CDH6, SMARCE1, RELCH, SERPINB7, ODAD3, CCDC39, SSBP2, GUCY1B1, GDPD3, SMAGP, FLNA, PANX1, GLIPR2, ARF6, ENDOD1, STRN, C10orf67, C8orf34, TMEM213, DRAP1, ARL4C, SLCO4C1, SLC15A1, AUTS2, PRR18, EFCAB6, LAMB1, NIBAN2, PON3, ZNF652, ANGPT1, CCDC71L, ARL14, CHPT1, RPS6KA5, S100P, FUT3, FAM89A, ZNF440, ABLIM3, ZNF117, ORC6, TFPI2, POLD4, RAB25, GRAMD2A, LRRC8A, ACP3, USP2, BNIPL, CD109, THBD, RFX3, ITPRIPL1, HSD17B1, BTBD3, CFAP58, FAM161A, CCDC146, PRSS2, KCTD10, CDON, ASPHD2, PORCN, DUSP3, SMAD9, LYPD3, LPAR5, CEACAM1, SPRR2B, SC5D, ADGRF1, H2AC7, C1orf116, IRX3, LIFR, GFOD1, SPATA6, PRSS8, WDR13, LHFPL2, HMGA1, CD4, DHRS1, HSPB8, FAM162A, LOXL4, FBXO15, MROH6, CD200R1, KLC3, KPNA5, KLHDC10, ABTB2, TUBB6, DSG3, DLL1, IFT38, ATL2, STOX1, FEZ1, JADE1, PDP1, CASTOR1, H2AC6, LMBR1L, NME4, FGFR1OP2, ATP11B, KRT23, NKIRAS2, ARHGAP27, DNAJA4, NHS, RIBC2, GCNT3, SLC7A1, FBXO45, FKBP1B, G0S2, RRM2, KCNMB2, CYB5D1, GPSM2, CCNG2, NDRG2, FUT2, GATAD2B, FST, CLTB, GGT7, MICALL1, EPS8L1, H2BC12, TMPRSS3, PRSS22, EIF2AK1, SLC7A2, RNF213, TMOD3, RAP2B, FAM135A, SLFN13, SPRR1A, XDH, RDH10, QPCT, CALML5, MGAT4A, SLC44A3, PI3, MREG, CYBRD1, CDHR3, ZBED2, PLEKHA5, TUBB2A, TRIP10, ADH1C, TST, KRT78, LY96, C9orf85, STX3, TP73, SH3GLB1, FBXL20, TM9SF3, FGFR2, MAB21L4, MFSD2B, RC3H2, VTI1A, NAGK, DYDC1, TMEM79, CYP1A1, GNE, TMEM40, ALMS1, AHRR, IDO1, ZC2HC1C, ELOVL1, FSCN1, RFC5, PPM1L, KLF6, RSPH14, MBOAT2, ENTPD3, LIPH, EEF2K, TMEM237, MB21D2, BZW1, KHNYN, SLC43A3, ALDH3B2, STRBP, ARHGDIB, FKBP14, RUBCN, MAL, GLS, SPAG9, ACACB, C10orf95, PTK6, GLMP, DOCK6, SPINK7, BAMBI, PTGER4, FOXE1, ANOS1, ANKRD28, TNFRSF19, TMEM67, MAN1C1, KDM5C, SH2D1B, CCAR2, PRAG1, DDX6, GPR157, EGFL6, S100A7, HOOK3, POU2AF1, ARHGAP42, ACER3, OTUB2, EIF4EBP1, SLC60A1, CFAP61, ANKRD22, ELOVL6, ABHD2, PRSS23, TMPRSS2, PTPRN2, ZDHHC2, KITLG, SH3GL1, ARHGAP18, IER3, PLPP3, RAC2, UBE2V1, EMP3, DNAI2, CELF2, FAM184A, CSTA, HMGN5, ANXA9, SHROOM3, TAGLN, DDA1, DNAH6, PLIN2, HDAC9, SHISA2, SERPINF1, RAB6B, DSC2, RORC, EPHA2, LRIG1, PDZK1IP1, SLC3A2, SPEF2, SCPEP1, NADSYN1, SLC12A6, TF, CSPP1, GET4, EHD1, GJB6, ID4, VPS37B, UBXN10, ACSL4, ANXA3, FKBP5, RAP1GAP2, KCNK6, STK17B, DCUN1D1, SLC16A3, KIAA0319, ADAM15, GPRC5A, MYO18A, SIPA1L2, NPNT, HSPA6, KLK13, AMOTL1, CYP26A1, CD55, IER5, ZBTB10, CCDC80, ST3GAL3, BICD2, PPP1R18, EPHX1, CLCA4, KATNBL1, BICC1, KRT4, ADH6, SUSD4, SERPINA3, SERPINB13, CYP1B1, AP1S1, NEK5, AXL, ECM1, CEMIP2, DNAH12, DNAJB9, CSNK1A1, CAVIN1, NEDD4L, CAPS, SEC24A, LRRC8C, HMOX2, SERPINB5, TRERF1, IL1B, PPL, PTGR2, MPZL1, F3, S100A10, ROPN1, RAB38, MAPK13, MYRIP, DRAM1, OVOL1, TUFT1, KLF7, DNAAF11, ENOX1, OSBPL6, MAP6, VAT1, HNRNPA3, KCNMA1, NT5DC1, FOXN3, POF1B, APCDD1, WIPF1, ANXA1, PPARGC1A, CEP15, HEG1, FMO2, EFHD1, VAV3, MYB, PIP, IL1RN, PLSCR4, KCTD5, DNAH7, PIK3R1, MAP2, MACROD2, ACTR1A, CACHD1, DEF8, GABRB3, ARPC5, AQP4, STEAP3, VMO1, ZFP3, TMPRSS11E, CNGA1, CENPU, ENTPD5, NEXMIF, ENPP5, SDK1, DESI1, CCN1, PTGER2, PACC1, PIEZO1, DEGS2, TENT5C, KRT13, TXLNB, PPP1R13L, AGO3, NTAN1, MICU3, KLK8, GALM, ZBTB7C, MALT1, PRKAB1, H3C4, CLXN, AGBL2, ZNF853, ECRG4, SPHK1, HNRNPD, RALA, KRT24, BRINP1, TPCN1, DYNLT3, TOLLIP, TTC17, C1orf21, CLMP, RNF32, CFAP276, CARD10, ASB9, GINS1, DRC2, ATP13A2, E2F3, MDK, NFIX, CTSV, TP53I3, OAS3, CDC34, ISG20, FILIP1, LRRC10B, EMP1, TMPRSS4, SPNS2, PROM2, FOLR1, MPPED2, CKAP4, CCDC88C, DKK3, FHDC1, TOR1AIP2, PTPRH, ATL3, GXYLT2, SATB1, RASSF9, EFEMP1, ABI2, BOK, DUSP10, EID2B, MYEF2, EFCAB12, CRACR2B, TPRG1, PLBD1, MPHOSPH9, TGFA, PPP2R1B, METRN, MAGEH1, CDC42SE1, HEY1, ACADVL, MNS1, CFAP210, COTL1, ACSL1, TMEM106B, NAMPT, ALDH1A3, MLLT11, STS, PLEKHF1, GRAMD1A, PIM1, NPC1, GBP6, KIF1B, CNTRL, KCNS3, SNTN, EYA1, BAK1, RGS17, RGS2, CDH1, ALS2CL, GSDMC, RUNX2, PTAFR, CXCL6, KLHDC8B, KRT15, TMPRSS11D, KRTDAP, DGKA, CYP4X1, SAMHD1, PTPRZ1, TSC22D1, LTBP1, ADAMTS1, CCDC40, LAD1, GPCPD1, CLGN, SPATA24, SOX15, CCDC138, TCP11L1, PROCR, DDX5, SERTAD4, GLIS3, SH3RF2, LAMB3, DDIT4L, C14orf132, FAM110C, ETFDH, TENM2, PLCG1, TMEM117, COXFA4L3, FRMD4B, POU2AF3, GJB3, PLCB4, SYNE3, FHL2, RDH13, TRAPPC10, PHLDA2, FHL1, SLC35F2, TSLP, TACR1, CDC14A, ITCH, OLFML2A, CCDC33, TFCP2L1, ELAPOR1, SERPINE2, PPM1H, PDE7A, WDR49, TIGD4, SLC6A15, CNKSR3, DNAJC2, RAB5IF, WSB2, B3GALNT1, VMP1, TMEM132A, ERICH3, SBSN, TAP1, RAB27B, TNS3, INF2, CDC42EP5, PKP3, PACSIN3, CPM, SLC22A4, TMCC3, HNRNPU, A2ML1, NUCB2, LYPD6B, SLC16A11, TM4SF1, LGR4, ARTN, OAS1, GAN, JARID2, ENKUR, LMO4, ME1, SLC1A4, TNFRSF10A, CAPN8, ANKRD29, PROS1, C7orf57, CYP4Z1, CCDC121, TAF13, NFIA, SPINT1, NOL3, BMAL2, MAFF, KHDRBS3, AKAP7, TNFRSF10D, F5, CAVIN2, SYNJ2, REPS2, LXN, PARP8, AFF4, IMPA2, ADIRF, STOML3, ATP2A2, BCL6, CLIC3, DNAJC6, PRR11, CEP126, FXYD5, SAXO6, DNAI4, HEY2, TUBA4A, PLAUR, CH25H, MB, TIAM1, GCOM1, WNT5B, PRKACB, HGD, JUNB, VSNL1, ID3, RPTN, CFAP53, FDPS, MGLL, CPT1A, FAM13C, LOXL2, NECTIN2, CHP2, SLC35C1, CCDC68, RPS15A, C5AR1, PMEPA1, CFAP70, SSR3, LGALS1, ABHD14A, KIF1C, AXIN2, GJA1, RAB32, CXCL8, CFAP251, ARX, MCL1, DPP7, TICAM2, PCGF5, LRRC36, MAP7D1, TIGAR, DMRT2, SNX9, KRT14, SDCBP2, NHLRC4, MRTFB, ZNF598, CFL2, CEACAM6, MPV17L, TAB3
Column: JAT-40-1248-s002.xlsx-3R4F_30_days_DEG-Unnamed_0

Genes (218): DSG3, CD44, COL4A6, CERS3, MPZL2, GALNT5, LYPD3, IRX3, PTBP3, ACE2, CMTM3, CA2, PDE4DIP, AKR1B10, SERPINB5, ANKRD36B, HSD11B2, HOMER3, ANGPT1, FGFBP1, SH3RF2, TNC, H4C6, TCEA3, TP63, SEC14L5, PHLDA3, CYP2B6, POLD4, SFN, ZBTB10, ADAMTS1, KRT5, KRT24, PIK3R1, STAT1, ABHD5, MAP4, TSPAN14, SLC16A9, CLCA4, SACK1A, PCM1, TIMP3, LGALS1, PNLIPRP3, DSC3, CXCL8, RIGI, FRMD6, HOPX, TMCC3, KHDRBS3, CELF2, PHLDB2, CLCA2, DCUN1D1, IMPA2, HSD17B1, S100A16, CHP1, TFCP2L1, THBS1, KLHDC8B, SLFN13, GLTP, CTXN1, DSC2, MCL1, CPM, EGR1, CCDC3, RNPC3, IL20RB, COL27A1, NMU, ABCG1, GJA1, CALML5, SLC16A1, TENM2, CSTA, IL1RN, CCND1, TM4SF1, CLTB, FAM162A, SERPINB13, KCNS3, CLEC7A, LYPLA1, KRT17, GRHL3, FUT1, GCNT3, CAV1, UPK1B, PHGDH, RIT1, PLTP, DAPK1, ALAD, OPN3, CRYAB, EHF, HAS3, SLC1A1, NDRG1, RHBDL2, PIEZO1, CRNN, VMP1, SCEL, SPRR1B, MFSD2B, CCN1, P3H2, ECPAS, CRABP2, GM2A, ACTR2, CDH1, TPD52L1, DSG2, CAMK2G, KRT6B, GPX2, RHCG, PARD6G, TPM1, KRT16, IER3, GLS, TUT7, TMPRSS11B, CAPN14, CXCL2, NSG1, ADAM9, UGT8, SPCS3, THBD, ACP3, PON3, MYC, RNF19A, A2ML1, GJA3, KRTDAP, RAB7B, TNFRSF12A, KLK12, BHLHE40, S100A8, CAVIN1, SPINK5, CXCL14, ADGRF4, DUSP6, ADCY2, CD109, PIP, PKP1, CEACAM6, ARPC5, CRYBG2, IGF2BP3, SBSN, SDC1, DST, TMEM132A, SEC14L2, KRT6A, DDX5, ACER3, TMEM79, RPTN, MRC2, IGFBP6, CDKN2B, TAGLN, CA12, ITGB1, CPA4, PRSS3, S1PR3, FABP5, KRT4, ATXN7L1, GJB6, SLC7A5, CCND2, CLGN, KRT13, S100A9, KLK10, GJB2, NETO2, NEXMIF, SCYL2, SGPP1, PDP1, FABP4, MAL, COL17A1, IVL, AMMECR1, SPRR1A, SPRR3, CAPNS2, HGD, FUT2, REEP4, ITGB6, KRT14, S100A2, CEACAM5, GPR15LG
Column: JAT-40-1248-s002.xlsx-3R4F_20_days_NTV_10_days_DEG-Unnamed_0

Genes (83): CXCL14, S100A7, S100A12, SCEL, GJB6, CREBRF, SPINK5, KRT16, IVL, TFPI2, CRNN, KLK7, SFN, CNFN, TYMS, CA12, RHCG, KLK8, KRT1, SLURP1, CTSV, KRT14, S1PR3, MAL, DSG3, SERPINB13, SPINK7, A2ML1, KRTDAP, NETO2, LUZP1, TMPRSS11B, RAB7B, HOPX, GLS2, WFDC5, IL1B, FABP5, SBSN, GJB2, CA2, DSG2, S100A8, KRT5, SPRR3, CD44, SPRR2B, RRM2, SPIRE2, KLK12, CSTA, KRT6B, RPTN, DSC3, PHLDB2, IL1RN, SPRR1B, TMPRSS11E, CEP55, CKS2, PRC1, KRT78, BIRC5, CRCT1, S100A9, DLG1, PI3, UBE2C, DSC2, KRT6A, CNNM2, TENM2, KRT17, PCLAF, LRP12, SPRR1A, S100A2, ZWINT, AKR1B10, CLCA2, SOX7, SLC16A1, CAV1
Column: JAT-40-1248-s002.xlsx-3R4F_20_days_NTV_20_days_DEG-Unnamed_0

Genes (825): FTO, CMTM3, DTL, SDCBP2, FGFR1OP2, STX6, KRT24, FAM89A, MAGED2, UHRF1, SP4, PRKACB, AP2B1, TMTC1, GMFB, TSPAN7, LPCAT2, DSG3, FAM13C, H2BC12, CA2, DUSP5, ZNF185, ATP11B, RASSF5, ATP12A, MX2, CHI3L1, KCNE3, RGS2, LY6D, SPCS3, KLHDC1, ABCA12, BHLHE40, TGFA, ADAMTS1, MCM6, ANKRD22, PTGER4, ZNF750, TOP2A, DUOX2, ACOT7, PRSS2, KLF6, SPHK1, TOLLIP, STON2, RASAL2, AKAP7, KCNMA1, H4C6, ECM1, PTK6, MALL, SAMD4A, DNAJC2, NIBAN2, SFN, ARPC5, CYP2B6, CDA, JUP, SLC6A14, CRABP2, TOM1L2, SH2D1B, FST, CCNB2, HR, HOPX, ZYX, GDPD3, FETUB, NETO2, ETFDH, CELF2, GINS1, SLC37A2, ZBTB16, LYNX1, PARD6G, TINCR, CEACAM1, INF2, CSRP2, SLC16A11, PDE4DIP, AMMECR1, TMEM265, IFI6, PLA2G10, TRMT9B, TACR1, MLKL, ABLIM3, TRIM7, CDC42SE1, FKBP1B, MICALL1, ADM, GJA1, DCTN5, UGT8, ADGRF4, PLS3, SLC4A8, EVPL, MAPK13, CRNN, VPS37B, ITPRIP, GLTP, FHL1, ITGB5, TNS3, OVOL1, ULBP2, VGLL1, IGFBP6, RORA, MAP3K9, KLK10, LETM1, DRAP1, MMP28, PDLIM2, NMU, SPINK5, RAB32, DESI1, UPP1, HSPB8, CCN1, ADGRF1, KRT80, STN1, EGR1, RHCG, ADAP2, EPHA1, SLC16A14, NKIRAS2, DIO2, CCDC9B, SLC7A5, SLC3A2, UBE2C, TPD52L1, MSN, IFI27, GPX2, ALDH3B2, HS3ST3A1, P2RY2, H3C10, CRYBG2, THBD, METTL8, RRM2, WFDC5, HPSE, FBLIM1, HOMER2, CALD1, ANKRD29, VAPA, S100A16, CGNL1, COL27A1, FAM3D, DAPK1, CYP2E1, PHLDA1, TENT5B, MAP2, IL20RB, ELOVL6, MCL1, TMEM79, AXIN2, SLC35F2, TP63, TMBIM1, GRK5, MAPKAPK3, DNAJB6, ODC1, TMPRSS11E, ADH1C, CENPN, PRSS27, CTPS1, RHOD, HMGCS1, NHS, MAB21L3, KLK12, SOWAHC, SPRR3, HK2, AMOTL1, CTSV, PGBD5, KCNS3, AKR1B10, AURKA, ANKH, SERPINB2, CCDC3, KCTD15, GRHL3, SACK1G, GM2A, ABI3BP, ACP3, CA12, POU2AF1, PNP, FBRSL1, CDCA3, B3GALT5, POLE2, DSC3, CDKN2B, SHISA2, ALOX15B, CACNA1D, EFHD1, CXXC4, DGKA, SPINK7, TTLL12, SNAI2, BOK, WNT5B, LIPG, FBXO9, ULK3, TPRG1, CCNA1, ABHD5, AQP5, MREG, LGALSL, CACHD1, FGFBP1, CAVIN1, VSIG10, ACSL1, CDCA2, ANXA9, NUSAP1, RELCH, BTG4, RAB38, HBEGF, SASH1, VLDLR, COXFA4L3, MELK, IL1B, CRCT1, GAS1, ELL2, MAP4, COL17A1, PIM1, CKS2, KANK1, MALT1, CYP4Z1, TGM5, CASTOR1, SERPINB4, FJX1, LRRC8A, EFS, SELENOI, SERPINB7, CYFIP2, TMCC3, ZDHHC18, UPK1B, TUBA4A, ATP13A2, KRT14, ADH6, NBEAL2, CCDC71L, PCDH20, SC5D, CLDN10, SNX2, GSDMC, COBLL1, NPC1, TGFB1, ATP10B, SIAH3, NFATC2, MAB21L4, KLF8, LYPD3, HES2, GNA15, SLC7A11, TMEM117, ITGB8, ALOX15, RGS17, P3H2, ZBED2, PEA15, FRMD6, C15orf62, UPK3B, PCLAF, PKP3, RAET1E, MICAL2, EPHX3, CD302, ELAPOR1, CLEC7A, KRT23, ELOVL7, ANO1, BCAT1, VSIG10L, HSD11B2, EIF3M, CDC14A, ATL3, FABP5, HPGD, CARD10, MAL, SERPINE1, PTHLH, IL1RN, ANLN, CDHR3, PPP1R14B, ZBTB20, SPNS2, TIMP2, GCOM1, PLP2, LAMA3, CSNK1A1, MPRIP, PRC1, NABP1, ZBTB10, HMGA1, KRT5, MYD88, F3, CD44, HACD2, LIPH, CCND1, DMKN, NSG1, KRT10, PGM2, DAPL1, DIP2B, CD36, RAP2B, CNTN1, RPS6KA5, TST, SEC14L2, TYMS, KIF1B, CRYAB, CPLANE1, ENTPD5, FLRT2, CREBRF, TGM1, PDE9A, S100A8, TTC22, SMAGP, CHST9, GJB2, ESRP2, SCNN1B, ZDHHC2, CEACAM6, TPCN1, WSB2, KIF2C, ZNF703, TXNDC17, THBS1, APCDD1, CBLC, BIRC5, NRARP, CAV1, OGFRL1, LPAR5, GCNT3, ADGRL2, SLURP1, ELOVL4, FAM241A, TRPC1, CMBL, CAPG, PDLIM5, TGFB1I1, RLIG1, CDC20, CAPN14, SULT2B1, GPR157, CXCL8, RFC5, TMEM184A, CDH6, PTGFR, LY6G6C, EZH2, PI3, SIPA1L2, EHD3, TCEA3, CENPU, KLK6, RBP1, ABHD12, DSC2, MBOAT2, SRPX2, KLC3, NDST1, MACC1, TNS4, SCD, MAF, SPRR1B, OAS3, TNC, NT5E, SEC14L5, SOBP, ATL2, RCC2, PLXDC2, FRMD4B, OAS1, DKK1, SLC27A4, CNFN, PMAIP1, IVL, PHLDA2, FUT3, ERICH5, SLCO4A1, S100A12, SBSN, SDK1, STRN, OASL, KCNMB2, DGAT2, CYP2U1, EFNA3, RAP1GDS1, FBP1, FYB2, S100A14, GPR87, GBP6, NECTIN4, PDE8B, POU2AF3, SERPINF1, PHLDA3, PNLIPRP3, KRT4, STARD9, TENM2, SLC39A2, EFEMP1, MLLT11, DEFB1, ELOVL1, ADCY2, CAMK2G, ENDOD1, SH3GL1, DPY30, CALML5, PKIB, TSPAN14, ARHGDIB, DST, DLL1, RIMS1, CDK5R1, PRKAA2, SEMA5A, ANOS1, SERPINB13, YKT6, FOXN1, NPL, FLNA, PSD4, TAGLN, LFNG, LARP6, FERMT1, KLK7, CKAP4, CYP27C1, DLGAP5, SDC1, COL4A6, TPM4, CENPW, TMPRSS4, DSG1, CLMP, FMO2, MAN1C1, GPR68, CAMK2N1, EPS8L1, TCN1, MAP7D1, ETS1, EHD1, HACD1, MXRA5, SAMD5, PELI2, SCEL, RGS10, NIPAL1, BICD2, POF1B, KCNJ16, FIBIN, COL7A1, ABTB3, FLG, DUSP6, IGSF10, STARD5, PPFIBP1, PBK, SSBP2, PPL, PITPNC1, S100A2, MCAM, CCNA2, S100A9, IL18, CCNB1, CHP2, CCND2, TIMP3, SACK1C, IL1A, KLK13, ATP10D, IMPA2, FEZ1, CPA4, GPT2, COL1A1, KCNK6, TXNL1, YIF1B, LGALS1, KRT1, CEACAM7, KREMEN1, FLG2, TNS1, DUSP7, CYP2F1, KRT78, P2RY1, GPX3, G6PD, SERPINB8, CEP126, TSPAN5, SAMD9, BUB1B, STRADB, ARHGAP27, MAP4K4, LCA5, ENTPD3, PRR11, WNT5A, GALNT5, AHNAK, FAR1, TSPAN8, CEMIP, CLTB, SLC30A4, PITX1, SLC48A1, LMCD1, FAM135A, DHCR7, RAB25, TMPRSS11B, OCA2, ATP13A4, AREG, KLK8, CES2, NEXMIF, TUFT1, CLMB, DUSP3, ECPAS, RADX, GAN, VSNL1, KCNK5, PKP1, TMPRSS11D, SESN3, GJB3, GJB5, NDRG1, SH3RF2, GSTA4, ANGPT1, PRDM1, CLCA2, GJB6, NAMPT, ETHE1, RAB10, PARM1, SACK1A, SPRR1A, CXCL14, KRT6A, CRYBG1, LGMN, TM4SF1, ULBP3, KLF4, FHOD3, MGAM, EDN1, ME1, SLC16A9, S100P, DEPDC1, BLNK, TRIM6, TK1, TNFRSF10A, EPHA2, PIP, TENT5C, KRTDAP, CALML3, CXCL2, SLC35C1, SERPINB5, SDR9C7, CEP15, ESPL1, CERS3, CEP55, GLIS3, ADAMTSL3, CNGA1, PIEZO1, TNFRSF12A, ZDHHC3, CTTN, CSTA, SAA4, GRHL1, RGS20, IRAK2, COTL1, TMEM150C, ISG15, SRPX, RALA, HOMER3, MXD1, CCNG2, JADE1, RACGAP1, ARF6, EMP1, RPTN, CEACAM5, SPRR2B, PWWP3B, CLCA4, PROM2, CSTB, PANX1, HSD17B1, ISL1, ANXA3, PLPP6, PCM1, KRT17, TYRO3, TFCP2L1, BUB1, ZNF365, SH3BGRL3, BNIPL, RAB27B, SACK1D, CLIC3, TFPI2, ACACB, PRSS3, LMO4, TFF3, SLC16A1, MPZL2, ALOX12B, TMOD3, DHRS1, HAS3, PARP8, BMAL2, FXYD5, CYP2C9, IER3, LAD1, CYP4F3, PPARGC1A, PAQR8, TMEM121, CAPNS2, VWF, PPP2R2C, CYP4X1, ENDOU, GGH, XDH, ACE2, HEY1, SLCO4C1, ADIRF, SACK1B, FOLR1, FAM3B, CYSRT1, ASPHD2, KLF7, AIF1L, GPR15LG, GNG4, PADI1, AQP4, ABCA1, KIF1C, TUBB6, BNC1, DEPTOR, ANO10, SOX15, TIAM1, PAQR5, ZDHHC21, THSD1, MAFF, TJP1, RDH12, TMEM132A, HEY2, EREG, ZWINT, STXBP6, IGFBP5, CD109, FSCN1, S1PR3, H2AC8, C14orf132, DYNLT3, TF, A2ML1, CYP2C18, MGLL, CH25H, THAP2, LHX6, TMEM40, IGF2BP3, TOX3, KRT6B, KRT16, CPM, KRT13, KLHDC8B, ANKRD35, METRNL, GUCY1B1, MYC, ITGA6, LIFR, FOXE1, TLE1, KDM5C
Column: JAT-40-1248-s002.xlsx-3R4F_20_days_Ces_10_days_DEG-Unnamed_0

Paper: PMC7496418
